Paper: PMC6816381
Gene lists read by software from the paper's tables and supplementary files (Rummagene). Names were converted to human gene symbols, whatever the organism studied; row order is not kept.

Column: kmab-11-08-1664365.nxml--Target
Caption: Of the 15 approved IgG4-based therapeutics (**Table 1**)  Biopharmaceuticals with an IgG4-Fc fragment that are approved or in late-stage clinical developmentCD33VLA-4C5GLP-1 RPD1IL-17IL-5Factor IX xFactor XCD22IL-4RαCD4PD-1CGRPMMP-9IL-13IL-23ANGPTL3PD-L1NGFAβ42 and Aβ40CCR5MASP-2FcRnIL-6C1SLAG-3
Genes (15): ANGPTL3, CD33, MMP9, CCR5, NGF, IL13, CD274, IL5, IL17A, CD4, CD22, C1S, IL6, MASP2, C5
